Paper: PMC12420366
Gene lists read by software from the paper's tables and supplementary files (Rummagene). Names were converted to human gene symbols, whatever the organism studied; row order is not kept.

Column: MOL2-19-2686-s002.xlsx-Table_S3-Table_S3_List_of_the_44_hub_proteins
Genes (44): ABCA1 ACAN APOA5 APOC2 APOC3 APOF ARPC3 ARPC4 ARPC5 CD44 CETP COL1A1 COL1A2 COL6A1 COL6A2 COMP CORO1A CYCS FKBP1A GALE GMFG GPI HPR HRG ITGA1 ITGA2 ITGB1 LUM MMP3 MMP9 MPO PARK7 PFN1 PPIA PPIB SH3BGRL3 SOD1 SOD3 TAGLN2 THBS4 TMSB4X TXN UGP2 VIM
